Paper: PMC11586291
Gene lists read by software from the paper's tables and supplementary files (Rummagene). Names were converted to human gene symbols, whatever the organism studied; row order is not kept.

Column: AMP-58-19-7600.nxml-Table_1-Gene
Genes (5): BCL2, CASP8, CYP1B1, CYP2J2, GAPDH
